Gene lists read by software from the paper's tables and supplementary files (Rummagene). Names were converted to human gene symbols, whatever the organism studied; row order is not kept.

Genes (16): SLC10A7 MSH5 C12orf57 C7 CLIC1 C3 GPANK1 C6 PRB3 C5 C9 BAG6 C2 SLC10A4 C4A C6orf47
Column: IID3-8-615.nxml--Samples
Caption: We received 115**3**  Effect sequence number in each sampleC1C2C3C4C5C6C7C8C9C10P1P2P3P4P5P6P7P8P9P10G1G2G3G4G5G6G7G8G9G10

Paper: PMC7654421
